Paper: PMC7385236
Gene lists read by software from the paper's tables and supplementary files (Rummagene). Names were converted to human gene symbols, whatever the organism studied; row order is not kept.

Column: Table_3.DOCX-0-Variant_s_characteristics
Caption: 3.3 × 10−5. Twenty-nine variants were tested in the EP and PPMI cohorts (see **Supplementary Data 3**)  Click here for additional data file
Genes (8): ADCY6, ADCY4, ADCY3, ADCY9, ADCY5, ADCY8, GNAL, ADCY1

Column: Table_2.DOCX-0-Variant_s_characteristics; fneur-11-00641.nxml--Unnamed_0
Caption: different rare variants laying in this gene in different individuals of the cohort (see **Supplementary Data 2**)  Click here for additional data file
Genes (9): PDE2A, MYH14, ITGA11, APOL5, DOCK4, ITGA6, ANAPC5, RSKR, FANCA

Column: Table_4.DOCX-0-Variant_s_characteristics
Caption: and pathways. Only the “adenylate cyclase activating pathway” replicated in the PPMI cohort (Table **4**)  Click here for additional data file
Genes (9): ADCY7, ADCY9, ADCY4, ADCY8, ADCY2, ADCY5, ADCY6, ADCY1, ADCY3

Column: fneur-11-00641.nxml--Variant_distribution_in_EP_cohort
Caption: for association testing. The 10 most associated genes upon SKAT-O test are shown in **Table 3**  SKAT-O on genes results (top 10 genes)GeneANAPC5PDE2AFANCASGK494DOCK4APOL5RasGRF2ITGA6ITGA11MYH14
Genes (10): RASGRF2, PDCD6IP, OMA1, IL17RB, PDE2A, COL12A1, ITGA6, PGK1, ACAN, GDA
